Paper: PMC6789891
Gene lists read by software from the paper's tables and supplementary files (Rummagene). Names were converted to human gene symbols, whatever the organism studied; row order is not kept.

Column: pharmaceuticals-12-00118.nxml--Unnamed_0
Caption: AD pathology, many other MMPs are upregulated and enhance pathological processes under these conditions (**Table 1**)  Other MMPs or TIMPS in AAA and ADMMP-1MMP-3MMP-7MMP-8MMP-12MMP-13MMP-14 (MT1-MMP)MMP-17 (MT4-MMP)MMP-19TIMP-1TIMP-2TIMP-3
Genes (7): TIMP3 MMP12 TIMP1 MMP3 MMP8 MMP7 MMP13
